Paper: PMC10667261
Gene lists read by software from the paper's tables and supplementary files (Rummagene). Names were converted to human gene symbols, whatever the organism studied; row order is not kept.

Column: 41467_2023_Article_43485.nxml--Exposures
Caption: cancers were equally associated with estrogen receptor (ER)-positive compared to ER-negative breast cancer (Table **3**)  Mendelian randomisation analysis for estrogen-receptor-positive and negative breast cancer riskExposuresProteinCD160DNPH1LAYNLRRC37A2TLR1
Genes (7): CD160, DNPH1, LAYN, LRRC37A2, MST1, TLR1, TXK

Column: 41467_2023_Article_43485.nxml--Unnamed_0; 41467_2023_43485_MOESM4_ESM.xlsx-ST6-protein
Genes (5): CD160, DNPH1, LAYN, LRRC37A2, TLR1

Column: 41467_2023_43485_MOESM4_ESM.xlsx-Legend-Table
Caption: version of Olink’s Explore I and II panels, which includes 2949 proteins (Supplementary Data **1**)  Supplementary Data 1-6
Genes (5): CD82, CRYBG1, DENND2B, MMP11, SDCBP

Column: 41467_2023_43485_MOESM4_ESM.xlsx-ST2-Max_gene
Caption: version of Olink’s Explore I and II panels, which includes 2949 proteins (Supplementary Data **1**)  Supplementary Data 1-6
Genes (8): AMBP, APOH, C1QA, C3, CD14, HSPA2, KRT8, PROCR

Column: 41467_2023_43485_MOESM4_ESM.xlsx-ST2-Min_gene
Caption: version of Olink’s Explore I and II panels, which includes 2949 proteins (Supplementary Data **1**)  Supplementary Data 1-6
Genes (7): CLPP, DFFA, HSBP1, NCS1, REN, SDHB, SPRR3

Column: 41467_2023_43485_MOESM4_ESM.xlsx-ST4-GeneName
Caption: version of Olink’s Explore I and II panels, which includes 2949 proteins (Supplementary Data **1**)  Supplementary Data 1-6
Genes (737): AAMDC, ABO, ACE, ACHE, ACP1, ACP5, ACP6, ACVRL1, ACYP1, ADA, ADAM15, ADAM22, ADAM23, ADAMTS13, ADAMTS8, ADAMTSL5, ADGRB3, ADGRD1, ADGRE2, ADIPOQ, AFAP1, AFP, AGRN, AGT, AGXT, AHNAK, AHNAK2, AHSG, AKR1B1, ALDH5A1, AMIGO1, AMN, AMY2A, ANGPTL1, ANGPTL3, ANGPTL7, ANPEP, AOC3, APCS, APOBR, APOE, APOH, ARHGEF12, ARSA, ART3, ASAH1, ASAH2, ASGR1, ASGR2, ASPN, ASRGL1, ATP5IF1, ATRAID, ATRN, ATXN10, ATXN3, B3GNT7, B4GAT1, BCAT1, BCHE, BIN2, BLMH, BMP6, BNIP3L, BPIFB2, BST1, BTD, BTN2A1, BTN3A2, C1QA, C1QTNF9, C1R, C1RL, C7, C8B, CA12, CA13, CA14, CA4, CA5A, CA6, CA9, CALCB, CAPG, CBLN4, CCL15, CCL18, CCL2, CCL23, CCL24, CCL25, CCL27, CCL4, CCL5, CCL8, CCN4, CCN5, CD101, CD109, CD14, CD160, CD164L2, CD177, CD200R1, CD226, CD244, CD274, CD276, CD2AP, CD300C, CD300E, CD300LF, CD33, CD38, CD40, CD48, CD55, CD59, CD5L, CD6, CD7, CD70, CD80, CD8A, CDA, CDCP1, CDH1, CDH15, CDH23, CDH6, CDKN1A, CDNF, CDSN, CEACAM16, CEACAM21, CELA3A, CELSR2, CEMIP2, CEP112, CES1, CFB, CFH, CFHR2, CFHR4, CFHR5, CFI, CHGB, CHI3L1, CHIT1, CHL1, CIAPIN1, CILP, CKMT1B, CLEC10A, CLEC11A, CLEC12A, CLEC1A, CLEC1B, CLEC4C, CLEC4D, CLEC6A, CLEC7A, CLGN, CLMP, CLPS, CLSTN1, CLSTN2, CLSTN3, CLUL1, CNDP1, CNGB3, CNTN1, CNTN2, CNTN3, CNTN4, CNTN5, CNTNAP2, COCH, COL18A1, COL28A1, COL2A1, COL4A1, COMT, CPA2, CPA4, CPB2, CPM, CPPED1, CPQ, CPVL, CPXM1, CR1, CRACR2A, CRELD1, CRELD2, CRHBP, CRIM1, CRIPTO, CRISP2, CRISP3, CRNN, CRTAC1, CRYGD, CSF2RB, CST1, CST5, CST7, CSTB, CTBS, CTHRC1, CTRB1, CTRC, CTSB, CTSC, CTSE, CTSH, CXCL1, CXCL5, CXCL6, CYTL1, DAPK2, DBH, DDAH1, DDC, DDR1, DEFA1B, DKK3, DKKL1, DLK1, DLL1, DNPH1, DOCK9, DPEP1, DPP10, DPP6, DPT, DRAXIN, DSC2, DTX3, DXO, ECM1, EDDM3B, EFEMP1, EFNA1, EGFLAM, EGFR, ENDOU, ENG, ENPP5, ENPP7, ENTPD5, ENTPD6, ENTR1, EPPK1, ESYT2, EVI5, F10, F11, F12, F13B, F2, F7, FAM20A, FAM3B, FAP, FAS, FBLN2, FBN2, FCAMR, FCAR, FCER2, FCGR2A, FCGR2B, FCGR3B, FCN1, FCN2, FCRL1, FCRL2, FCRL3, FCRL5, FCRL6, FCRLB, FGF2, FGF23, FGFBP2, FGFBP3, FGFR4, FGL1, FHIT, FIS1, FKBP14, FKBP5, FLRT2, FN1, FNDC1, FOLR3, FRZB, FSHB, FUT3, FUT8, FXN, GALNT10, GALNT2, GALNT3, GAS6, GASK1A, GBA1, GBP4, GC, GCNT1, GDF15, GDNF, GFRA1, GFRAL, GGACT, GGH, GHR, GIMAP7, GLIPR1, GLO1, GLRX, GM2A, GMPR, GNLY, GP6, GPC1, GPC5, GPHA2, GPI, GPIHBP1, GPNMB, GPR37, GRIK2, GSTP1, GSTT2B, GZMH, HAVCR1, HBQ1, HBZ, HDDC2, HDGF, HGFAC, HLA-A, HLA-DRA, HLA-E, HMCN2, HNMT, HPGDS, HRG, HSBP1, HSD17B14, HSDL2, HSPB1, HSPG2, HTR1A, ICAM1, ICAM5, ICOSLG, IFI30, IFNAR1, IFNGR2, IGDCC4, IGF1R, IGF2R, IGFBP3, IGFBP7, IGFBPL1, IGHMBP2, IL10RB, IL12B, IL15RA, IL16, IL17D, IL17RA, IL17RB, IL18, IL18R1, IL1R1, IL1R2, IL1RAP, IL2RA, IL31RA, IL33R, IL34, IL36R, IL4R, IL6R, IL6ST, IL7R, IMPACT, INHBB, INHBC, ISLR2, ITGA2, ITGAV, ITGB6, ITGBL1, ITIH1, ITIH3, ITPA, KDR, KHK, KIAA0319, KIR2DL3, KIR2DS4, KLB, KLK1, KLK10, KLK12, KLK13, KLK14, KLK15, KLK4, KLK6, KLKB1, KLRD1, KLRK1, KNG1, KRT18, KRT8, KYNU, LAIR1, LAMA4, LAMB1, LAMP1, LARP1, LAYN, LBR, LCN15, LCP1, LECT2, LEFTY2, LELP1, LGALS1, LGALS3, LGALS8, LGALS9, LGMN, LHPP, LILRA2, LILRA6, LILRB1, LILRB2, LILRB5, LIPF, LMOD1, LONP1, LPA, LRG1, LRIG1, LRP11, LRRC37A2, LRRFIP1, LRRN1, LTA, LTBP3, LXN, LY6D, LY75, LY9, LYPD3, LYPD8, LZTFL1, MAN2B2, MANSC4, MATN2, MATN3, MBL2, MCEMP1, MCFD2, MDGA1, MDH1, MEGF10, MEGF9, MELTF, MEP1B, MERTK, MFAP3, MFGE8, MGMT, MIA, MICA, MILR1, MLN, MMP1, MMP10, MMP12, MMP3, MMP7, MMP8, MOCS2, MOG, MPO, MRI1, MSLN, MSMB, MSR1, MST1, MYOC, NAAA, NAGK, NAPRT, NCAM2, NCR3LG1, NECTIN2, NELL1, NFASC, NID2, NMI, NPTX1, NPTX2, NPTXR, NPY, NRCAM, NRP1, NRP2, NT5C, NT5E, NTRK3, NUCB2, NUDT16, NUDT2, OBP2B, OGFR, OGN, OSCAR, OSMR, PAFAH2, PAM, PAMR1, PARK7, PBLD, PCBP2, PCDH12, PCDH9, PCDHB15, PCSK7, PDCD1LG2, PDCD5, PDCD6, PDGFRB, PEPD, PFKFB2, PGLYRP2, PI16, PIK3IP1, PILRA, PILRB, PKD1, PLA2G2A, PLG, PLIN3, PLTP, PLXDC1, PLXNB2, PM20D1, PON1, PON2, PON3, POSTN, PPCDC, PRAP1, PRDX6, PRELP, PROCR, PRSS53, PSAP, PSAPL1, PSCA, PSME1, PTGDS, PTGR1, PTPN1, PTPRB, PTPRF, PTPRH, PTPRS, PTPRZ1, PVR, PYDC1, PZP, QDPR, QPCT, QSOX1, RABGAP1L, RBP5, REG3G, RELT, RETN, RGMA, RNASE10, RNASE3, RNASE6, RNASET2, ROR1, RTN4R, S100A4, SAA4, SBSN, SCARB2, SCARF1, SCG3, SCLY, SCN4B, SDK2, SELL, SEPTIN7, SERPINA11, SERPINA12, SERPINA3, SERPINA4, SERPINA6, SERPINA9, SERPINB6, SERPINE2, SERPINF1, SFTPA2, SFTPD, SGSH, SHMT1, SIGLEC1, SIGLEC10, SIGLEC5, SIGLEC6, SIGLEC7, SIGLEC8, SIGLEC9, SIRPA, SIRPB1, SLAMF7, SLURP1, SMOC1, SMOC2, SMPD1, SNAP29, SNCG, SNX15, SNX18, SORCS2, SPAG1, SPARCL1, SPINK1, SPINK4, SPINK5, SPINK6, SPINT2, SPINT3, SPOCK1, SPON1, SPON2, SPRR3, ST3GAL1, STAB2, STX7, SUSD2, SUSD4, SUSD5, TBC1D17, TBCA, TCN2, TCTN3, TDRKH, TEK, TF, TFPI, TFRC, TGFB1, TGFBI, TGM2, TGOLN2, THBS2, THOP1, THTPA, THY1, TIMP3, TIMP4, TLR1, TLR3, TMPRSS5, TMSB10, TNF, TNFRSF10B, TNFRSF10C, TNFRSF11A, TNFRSF11B, TNFRSF13C, TNFRSF19, TNFSF10, TNFSF12, TNFSF13, TNFSF14, TNFSF8, TNN, TNR, TNXB, TOP2B, TOR1AIP1, TP53I3, TPK1, TPMT, TPSAB1, TPSD1, TREH, TREML2, TRIM24, TSC22D1, TXK, TXNDC15, TYMP, TYRO3, TYRP1, UBE2L6, UMOD, UROD, UROS, USP8, VAMP8, VASN, VCAN, VEGFA, VEGFB, VIT, VMO1, VNN1, VNN2, VSIG10, VSIR, VSNL1, VSTM1, VWC2, WASF1, WDR46, WFIKKN2, WIF1, XCL1, ZFYVE19, ZP3

Column: 41467_2023_43485_MOESM4_ESM.xlsx-ST4-assay
Caption: version of Olink’s Explore I and II panels, which includes 2949 proteins (Supplementary Data **1**)  Supplementary Data 1-6
Genes (733): AAMDC, ABO, ACE, ACHE, ACP1, ACP5, ACP6, ACVRL1, ACYP1, ADA, ADAM15, ADAM22, ADAM23, ADAMTS13, ADAMTS8, ADAMTSL5, ADGRB3, ADGRD1, ADGRE2, ADIPOQ, AFAP1, AFP, AGRN, AGT, AGXT, AHNAK, AHNAK2, AHSG, AKR1B1, ALDH5A1, AMIGO1, AMN, AMY2A, ANGPTL1, ANGPTL3, ANGPTL7, ANPEP, AOC3, APCS, APOBR, APOE, APOH, ARHGEF12, ARSA, ART3, ASAH1, ASAH2, ASGR1, ASGR2, ASPN, ASRGL1, ATP5IF1, ATRAID, ATRN, ATXN10, ATXN3, B3GNT7, B4GAT1, BCAT1, BCHE, BIN2, BLMH, BMP6, BNIP3L, BPIFB2, BST1, BTD, BTN2A1, BTN3A2, C1QA, C1QTNF9, C1R, C1RL, C7, C8B, CA12, CA13, CA14, CA4, CA5A, CA6, CA9, CALCB, CAPG, CBLN4, CCL15, CCL18, CCL2, CCL23, CCL24, CCL25, CCL27, CCL4, CCL5, CCL8, CCN4, CCN5, CD101, CD109, CD14, CD160, CD164L2, CD177, CD200R1, CD226, CD244, CD274, CD276, CD2AP, CD300C, CD300E, CD300LF, CD33, CD38, CD40, CD48, CD55, CD59, CD5L, CD6, CD7, CD70, CD80, CD8A, CDA, CDCP1, CDH1, CDH15, CDH23, CDH6, CDKN1A, CDNF, CDSN, CEACAM16, CEACAM21, CELA3A, CELSR2, CEMIP2, CEP112, CES1, CFB, CFH, CFHR2, CFHR4, CFHR5, CFI, CHGB, CHI3L1, CHIT1, CHL1, CIAPIN1, CILP, CLEC10A, CLEC11A, CLEC12A, CLEC1A, CLEC1B, CLEC4C, CLEC4D, CLEC6A, CLEC7A, CLGN, CLMP, CLPS, CLSTN1, CLSTN2, CLSTN3, CLUL1, CNDP1, CNGB3, CNTN1, CNTN2, CNTN3, CNTN4, CNTN5, CNTNAP2, COCH, COL18A1, COL28A1, COL2A1, COL4A1, COMT, CPA2, CPA4, CPB2, CPM, CPPED1, CPQ, CPVL, CPXM1, CR1, CRACR2A, CRELD1, CRELD2, CRHBP, CRIM1, CRIPTO, CRISP2, CRISP3, CRNN, CRTAC1, CRYGD, CSF2RB, CST1, CST5, CST7, CSTB, CTBS, CTHRC1, CTRB1, CTRC, CTSB, CTSC, CTSE, CTSH, CXCL1, CXCL5, CXCL6, CYTL1, DAPK2, DBH, DDAH1, DDC, DDR1, DKK3, DKKL1, DLK1, DLL1, DNPH1, DOCK9, DPEP1, DPP10, DPP6, DPT, DRAXIN, DSC2, DTX3, DXO, ECM1, EDDM3B, EFEMP1, EFNA1, EGFLAM, EGFR, ENDOU, ENG, ENPP5, ENPP7, ENTPD5, ENTPD6, ENTR1, EPPK1, ESYT2, EVI5, F10, F11, F12, F13B, F2, F7, FAM20A, FAM3B, FAP, FAS, FBLN2, FBN2, FCAMR, FCAR, FCER2, FCGR2A, FCGR2B, FCGR3B, FCN1, FCN2, FCRL1, FCRL2, FCRL3, FCRL5, FCRL6, FCRLB, FGF2, FGF23, FGFBP2, FGFBP3, FGFR4, FGL1, FHIT, FIS1, FKBP14, FKBP5, FLRT2, FN1, FNDC1, FOLR3, FRZB, FSHB, FUT8, FXN, GALNT10, GALNT2, GALNT3, GAS6, GASK1A, GBA1, GBP4, GC, GCNT1, GDF15, GDNF, GFRA1, GFRAL, GGACT, GGH, GHR, GIMAP7, GLIPR1, GLO1, GLRX, GM2A, GMPR, GNLY, GP6, GPC1, GPC5, GPHA2, GPI, GPIHBP1, GPNMB, GPR37, GRIK2, GSTP1, GSTT2B, GZMH, HAVCR1, HBQ1, HBZ, HDDC2, HDGF, HGFAC, HLA-A, HLA-DRA, HLA-E, HMCN2, HNMT, HPGDS, HRG, HSBP1, HSD17B14, HSDL2, HSPB1, HSPG2, HTR1A, ICAM1, ICAM5, ICOSLG, IFI30, IFNAR1, IFNGR2, IGDCC4, IGF1R, IGF2R, IGFBP3, IGFBP7, IGFBPL1, IGHMBP2, IL10RB, IL12B, IL15RA, IL16, IL17D, IL17RA, IL17RB, IL18, IL18R1, IL1R1, IL1R2, IL1RAP, IL2RA, IL31RA, IL33R, IL34, IL36R, IL4R, IL6R, IL6ST, IL7R, IMPACT, INHBB, INHBC, ISLR2, ITGA2, ITGAV, ITGB6, ITGBL1, ITIH1, ITIH3, ITPA, KDR, KHK, KIAA0319, KIR2DL3, KIR2DS4, KLB, KLK1, KLK10, KLK12, KLK13, KLK14, KLK15, KLK4, KLK6, KLKB1, KLRD1, KLRK1, KNG1, KRT18, KRT8, KYNU, LAIR1, LAMA4, LAMB1, LAMP1, LARP1, LAYN, LBR, LCN15, LCP1, LECT2, LEFTY2, LELP1, LGALS1, LGALS3, LGALS8, LGALS9, LGMN, LHPP, LILRA2, LILRA6, LILRB1, LILRB2, LILRB5, LIPF, LMOD1, LONP1, LPA, LRG1, LRIG1, LRP11, LRRC37A2, LRRFIP1, LRRN1, LTA, LTBP3, LXN, LY6D, LY75, LY9, LYPD3, LYPD8, LZTFL1, MAN2B2, MANSC4, MATN2, MATN3, MBL2, MCEMP1, MCFD2, MDGA1, MDH1, MEGF10, MEGF9, MELTF, MEP1B, MERTK, MFAP3, MFGE8, MGMT, MIA, MILR1, MLN, MMP1, MMP10, MMP12, MMP3, MMP7, MMP8, MOCS2, MOG, MPO, MRI1, MSLN, MSMB, MSR1, MST1, MYOC, NAAA, NAGK, NAPRT, NCAM2, NCR3LG1, NECTIN2, NELL1, NFASC, NID2, NMI, NPTX1, NPTX2, NPTXR, NPY, NRCAM, NRP1, NRP2, NT5C, NT5E, NTRK3, NUCB2, NUDT16, NUDT2, OBP2B, OGFR, OGN, OSCAR, OSMR, PAFAH2, PAM, PAMR1, PARK7, PBLD, PCBP2, PCDH12, PCDH9, PCDHB15, PCSK7, PDCD1LG2, PDCD5, PDCD6, PDGFRB, PEPD, PFKFB2, PGLYRP2, PI16, PIK3IP1, PILRA, PILRB, PKD1, PLA2G2A, PLG, PLIN3, PLTP, PLXDC1, PLXNB2, PM20D1, PON1, PON2, PON3, POSTN, PPCDC, PRAP1, PRDX6, PRELP, PROCR, PRSS53, PSAP, PSAPL1, PSCA, PSME1, PTGDS, PTGR1, PTPN1, PTPRB, PTPRF, PTPRH, PTPRS, PTPRZ1, PVR, PYDC1, PZP, QDPR, QPCT, QSOX1, RABGAP1L, RBP5, REG3G, RELT, RETN, RGMA, RNASE10, RNASE3, RNASE6, RNASET2, ROR1, RTN4R, S100A4, SAA4, SBSN, SCARB2, SCARF1, SCG3, SCLY, SCN4B, SDK2, SELL, SEPTIN7, SERPINA11, SERPINA12, SERPINA3, SERPINA4, SERPINA6, SERPINA9, SERPINB6, SERPINE2, SERPINF1, SFTPA2, SFTPD, SGSH, SHMT1, SIGLEC1, SIGLEC10, SIGLEC5, SIGLEC6, SIGLEC7, SIGLEC8, SIGLEC9, SIRPA, SIRPB1, SLAMF7, SLURP1, SMOC1, SMOC2, SMPD1, SNAP29, SNCG, SNX15, SNX18, SORCS2, SPAG1, SPARCL1, SPINK1, SPINK4, SPINK5, SPINK6, SPINT2, SPINT3, SPOCK1, SPON1, SPON2, SPRR3, ST3GAL1, STAB2, STX7, SUSD2, SUSD4, SUSD5, TBC1D17, TBCA, TCN2, TCTN3, TDRKH, TEK, TF, TFPI, TFRC, TGFB1, TGFBI, TGM2, TGOLN2, THBS2, THOP1, THTPA, THY1, TIMP3, TIMP4, TLR1, TLR3, TMPRSS5, TMSB10, TNF, TNFRSF10B, TNFRSF10C, TNFRSF11A, TNFRSF11B, TNFRSF13C, TNFRSF19, TNFSF10, TNFSF12, TNFSF13, TNFSF14, TNFSF8, TNN, TNR, TNXB, TOP2B, TOR1AIP1, TP53I3, TPK1, TPMT, TPSAB1, TPSD1, TREH, TREML2, TRIM24, TSC22D1, TXK, TXNDC15, TYMP, TYRO3, TYRP1, UBE2L6, UMOD, UROD, UROS, USP8, VAMP8, VASN, VCAN, VEGFA, VEGFB, VIT, VMO1, VNN1, VNN2, VSIG10, VSIR, VSNL1, VSTM1, VWC2, WASF1, WDR46, WFIKKN2, WIF1, XCL1, ZFYVE19, ZP3

Column: 41467_2023_43485_MOESM4_ESM.xlsx-ST5-GeneName
Caption: version of Olink’s Explore I and II panels, which includes 2949 proteins (Supplementary Data **1**)  Supplementary Data 1-6
Genes (1081): AAMDC, ABO, ACADSB, ACE, ACHE, ACOX1, ACP1, ACP5, ACP6, ACVRL1, ACYP1, ADA, ADA2, ADAM15, ADAM22, ADAM23, ADAMTS13, ADAMTS8, ADAMTSL5, ADD1, ADGRB3, ADGRD1, ADGRE2, ADIPOQ, ADM, AFAP1, AFP, AGBL2, AGRN, AGT, AGXT, AHNAK, AHNAK2, AHSG, AK1, AKR1B1, AKR7L, ALDH5A1, AMFR, AMIGO1, AMN, AMY1C, AMY2A, AMY2B, ANG, ANGPTL1, ANGPTL3, ANGPTL7, ANK2, ANKRA2, ANPEP, ANXA11, ANXA2, AOC3, APCS, APLP1, APOBR, APOD, APOE, APOF, APOH, APOM, ARB2A, ARG1, ARHGEF12, ARHGEF5, ARSA, ART3, ART5, ASAH1, ASAH2, ASGR1, ASGR2, ASPN, ASRGL1, ASS1, ATP1B2, ATP1B3, ATP5IF1, ATRAID, ATRN, ATXN10, ATXN2, ATXN3, AXL, AZU1, B3GNT7, B4GAT1, BAG6, BCAT1, BCHE, BCR, BIN2, BLMH, BLNK, BMP6, BNIP2, BNIP3L, BPIFB2, BRSK2, BST1, BST2, BTD, BTN2A1, BTN3A2, C19orf12, C1QA, C1QL2, C1QTNF1, C1QTNF9, C1R, C1RL, C1S, C1orf56, C2, C5, C7, C8B, C9orf40, CA12, CA13, CA14, CA4, CA5A, CA6, CA9, CACNA1H, CADPS, CALCA, CALCB, CAMLG, CAMSAP1, CAPG, CASQ2, CBLN4, CBX2, CCL15, CCL18, CCL2, CCL23, CCL24, CCL25, CCL27, CCL28, CCL4, CCL5, CCL8, CCN2, CCN3, CCN4, CCN5, CCS, CD101, CD109, CD14, CD160, CD164L2, CD177, CD2, CD200, CD200R1, CD226, CD244, CD27, CD274, CD276, CD2AP, CD300C, CD300E, CD300LF, CD300LG, CD33, CD36, CD38, CD4, CD40, CD48, CD55, CD59, CD5L, CD6, CD63, CD7, CD70, CD80, CD8A, CDA, CDC27, CDCP1, CDH1, CDH15, CDH23, CDH6, CDHR2, CDHR5, CDK5RAP3, CDKN1A, CDNF, CDSN, CEACAM16, CEACAM21, CEBPA, CELA3A, CELSR2, CEMIP2, CEND1, CEP112, CEP20, CES1, CES2, CFB, CFC1, CFH, CFHR2, CFHR4, CFHR5, CFI, CGREF1, CHGB, CHI3L1, CHIT1, CHL1, CHLSN, CHP1, CHRM1, CIAPIN1, CILP, CIRBP, CKMT1A, CLEC10A, CLEC11A, CLEC12A, CLEC1A, CLEC1B, CLEC4A, CLEC4C, CLEC4D, CLEC4G, CLEC5A, CLEC6A, CLEC7A, CLGN, CLMP, CLPS, CLSTN1, CLSTN2, CLSTN3, CLUL1, CMC1, CMIP, CNDP1, CNGB3, CNST, CNTN1, CNTN2, CNTN3, CNTN4, CNTN5, CNTNAP2, COCH, COL18A1, COL28A1, COL2A1, COL4A1, COL6A3, COMMD9, COMT, CPA2, CPA4, CPB2, CPM, CPPED1, CPQ, CPVL, CPXM1, CR1, CRACR2A, CRELD1, CRELD2, CRHBP, CRIM1, CRIPTO, CRISP2, CRISP3, CRLF1, CRNN, CRTAC1, CRTAP, CRX, CRYGD, CRYM, CRYZL1, CSF1R, CSF2RB, CSNK1D, CST1, CST3, CST5, CST7, CSTB, CTBS, CTHRC1, CTRB1, CTRC, CTSB, CTSC, CTSE, CTSH, CTSZ, CUZD1, CX3CL1, CXCL1, CXCL5, CXCL6, CYB5R2, CYTH3, CYTL1, DAPK2, DAPP1, DBH, DCLRE1C, DCXR, DDAH1, DDC, DDR1, DEFA1, DEFB103B, DENR, DGCR6, DHODH, DKK3, DKKL1, DLG4, DLK1, DLL1, DNAJC21, DNPH1, DOCK9, DPEP1, DPP10, DPP6, DPT, DRAXIN, DRC8, DSC2, DSCAM, DSG4, DTD1, DTX3, DXO, DYNC1H1, ECM1, EDAR, EDDM3B, EDF1, EDN1, EDNRB, EFEMP1, EFHD1, EFNA1, EGFLAM, EGFR, EGLN1, EIF2AK3, EIF4B, EIF4G3, EIF5A, ENDOU, ENG, ENPP2, ENPP5, ENPP7, ENTPD5, ENTPD6, ENTR1, EPHA10, EPHB6, EPPK1, ERBB2, ERMAP, ESAM, ESPL1, ESYT2, EVI2B, EVI5, EXOSC10, F10, F11, F12, F13B, F2, F7, FAM171B, FAM20A, FAM3B, FAP, FAS, FBLN2, FBN2, FCAMR, FCAR, FCER2, FCGR2A, FCGR2B, FCGR3B, FCN1, FCN2, FCRL1, FCRL2, FCRL3, FCRL5, FCRL6, FCRLB, FDX1, FEN1, FES, FGF2, FGF23, FGF6, FGF9, FGFBP2, FGFBP3, FGFR4, FGL1, FHIT, FIS1, FKBP14, FKBP5, FKBP7, FLRT2, FN1, FNDC1, FOLR3, FRMD4B, FRZB, FSHB, FUCA1, FUT5, FUT8, FXN, GALNT10, GALNT2, GALNT3, GAS6, GASK1A, GBA1, GBP4, GC, GCHFR, GCNT1, GDF15, GDNF, GFRA1, GFRA2, GFRAL, GGACT, GGH, GHR, GID8, GIGYF2, GIMAP7, GIPC3, GLB1, GLIPR1, GLO1, GLRX, GM2A, GMPR, GMPR2, GNLY, GNPDA2, GP1BA, GP5, GP6, GPC1, GPC5, GPHA2, GPI, GPIHBP1, GPNMB, GPR37, GPRC5C, GRIK2, GRIN2B, GSTP1, GSTT2B, GUCA2A, GZMH, HAVCR1, HBQ1, HBZ, HDDC2, HDGF, HEPACAM2, HGFAC, HIF1A, HLA-A, HLA-DRA, HLA-E, HMCN2, HNMT, HNRNPUL1, HPGDS, HRAS, HRG, HS3ST3B1, HSBP1, HSD17B14, HSDL2, HSPB1, HSPG2, HTR1A, ICAM1, ICAM3, ICAM5, ICOSLG, IDUA, IFI30, IFNAR1, IFNGR1, IFNGR2, IGDCC3, IGDCC4, IGF1R, IGF2BP3, IGF2R, IGFBP3, IGFBP7, IGFBPL1, IGHMBP2, IGSF3, IL10, IL10RB, IL11, IL12A, IL12B, IL12RB1, IL15RA, IL16, IL17D, IL17RA, IL17RB, IL18, IL18R1, IL1A, IL1R1, IL1R2, IL1RAP, IL24, IL2RA, IL31RA, IL33R, IL34, IL36R, IL4R, IL6, IL6R, IL6ST, IL7R, IMPACT, INHBB, INHBC, INPP5D, INSL5, ISLR2, ITGA2, ITGAV, ITGB1, ITGB5, ITGB6, ITGB7, ITGBL1, ITIH1, ITIH3, ITPA, IZUMO1, KAZN, KDR, KHK, KIAA0319, KIR2DL3, KIR2DS4, KIR3DL1, KLB, KLK1, KLK10, KLK11, KLK12, KLK13, KLK14, KLK15, KLK4, KLK6, KLK8, KLKB1, KLRB1, KLRC1, KLRD1, KLRK1, KNG1, KRT14, KRT18, KRT8, KYNU, LACRT, LAIR1, LAMA4, LAMB1, LAMP1, LARP1, LAYN, LBR, LCN15, LCP1, LECT2, LEFTY2, LELP1, LEO1, LEP, LEPR, LGALS1, LGALS3, LGALS3BP, LGALS7B, LGALS8, LGALS9, LGMN, LHPP, LILRA2, LILRA3, LILRA6, LILRB1, LILRB2, LILRB4, LILRB5, LIPF, LMNB2, LMOD1, LONP1, LPA, LRG1, LRIG1, LRP1, LRP11, LRRC37A2, LRRFIP1, LRRN1, LRTM2, LTA, LTBP3, LXN, LY6D, LY75, LY9, LYPD3, LYPD8, LZTFL1, MAD1L1, MAG, MAMDC2, MAN2B2, MANEAL, MANSC4, MAP4K5, MATN2, MATN3, MAVS, MBL2, MCEMP1, MCFD2, MDGA1, MEGF10, MEGF9, MELTF, MEP1B, MERTK, MFAP3, MFAP4, MFAP5, MFGE8, MGMT, MIA, MICB, MILR1, MLN, MMP1, MMP10, MMP12, MMP15, MMP3, MMP7, MMP8, MOCS2, MOG, MORF4L1, MPO, MRC1, MRI1, MSLN, MSMB, MSR1, MSRA, MST1, MTHFD2, MYBPC2, MYH4, MYOC, NAAA, NAGK, NAGPA, NAP1L4, NAPRT, NCAM2, NCF2, NCR1, NCR3LG1, NDUFA5, NECTIN2, NELL1, NFASC, NFATC3, NFKB1, NFKBIE, NFU1, NHERF1, NID2, NMI, NOP56, NOS2, NPL, NPR1, NPTX1, NPTX2, NPTXR, NPY, NRCAM, NRP1, NRP2, NT5C, NT5C1A, NT5E, NTF4, NTRK2, NTRK3, NUCB2, NUDT16, NUDT2, NUP50, OBP2B, OGFR, OGN, OLFM4, OPLAH, OSCAR, OSMR, PADI4, PAFAH2, PAIP2B, PALLD, PALM, PAM, PAMR1, PARK7, PAXX, PBLD, PCBP2, PCDH12, PCDH9, PCDHB15, PCSK7, PDCD1LG2, PDCD5, PDCD6, PDE5A, PDGFRB, PDP1, PDZD2, PEAR1, PECR, PEPD, PER3, PFKFB2, PGD, PGLYRP2, PGLYRP4, PI16, PIK3IP1, PILRA, PILRB, PKD1, PLA2G2A, PLCB2, PLEKHO1, PLG, PLIN3, PLTP, PLXDC1, PLXNB2, PM20D1, PMM2, PNPT1, POLR2A, PON1, PON2, PON3, POSTN, PPCDC, PPIF, PPM1F, PPP3R1, PRAP1, PRDX2, PRDX6, PRELP, PRG2, PROCR, PROK1, PRRT3, PRSS53, PRTG, PRTN3, PRUNE2, PSAP, PSAPL1, PSCA, PSME1, PTGDS, PTGR1, PTN, PTPN1, PTPN6, PTPRB, PTPRF, PTPRH, PTPRS, PTPRZ1, PVR, PXN, PYDC1, PZP, QDPR, QPCT, QSOX1, RAB10, RABGAP1L, RAC3, RARRES1, RBFOX3, RBP5, RBP7, RCC1, REG1A, REG1B, REG3G, RELT, REPS1, RET, RETN, RGL2, RGMA, RGS10, RIPK4, RNASE10, RNASE3, RNASE4, RNASE6, RNASET2, RNF31, RNF43, ROR1, RRAS, RTN4R, RWDD1, S100A11, S100A13, S100A16, S100A4, SAA4, SAG, SAMD9L, SAT2, SBSN, SCARA5, SCARB2, SCARF1, SCG3, SCGB2A2, SCLY, SCN4B, SCPEP1, SDK2, SELL, SEMA4D, SEPTIN7, SERPINA1, SERPINA11, SERPINA12, SERPINA3, SERPINA4, SERPINA6, SERPINA9, SERPINB6, SERPINE2, SERPINF1, SERPINH1, SETMAR, SFTPA2, SFTPD, SGSH, SH3GL3, SHMT1, SIGLEC1, SIGLEC10, SIGLEC5, SIGLEC6, SIGLEC7, SIGLEC8, SIGLEC9, SIRPA, SIRPB1, SLAMF7, SLC12A2, SLURP1, SMAD3, SMOC1, SMOC2, SMPD1, SMPDL3A, SNAP29, SNCG, SNX15, SNX18, SORCS2, SPAG1, SPARC, SPARCL1, SPESP1, SPINK1, SPINK2, SPINK4, SPINK5, SPINK6, SPINK8, SPINT2, SPINT3, SPOCK1, SPON1, SPON2, SPRING1, SPRR3, SPRY2, SPTLC1, SRC, SSC4D, ST3GAL1, STAB2, STK24, STOML2, STX7, SUSD1, SUSD2, SUSD4, SUSD5, TADA3, TAFA5, TARBP2, TARS1, TBC1D17, TBCA, TCL1B, TCN2, TCP11, TCTN3, TEK, TF, TFAP2A, TFPI, TFRC, TGFB1, TGFBI, TGFBR2, TGM2, TGOLN2, THBS2, THOP1, THRAP3, THTPA, THY1, TIGAR, TIMP3, TIMP4, TK1, TLR1, TLR3, TMPRSS5, TMSB10, TNC, TNF, TNFRSF10A, TNFRSF10B, TNFRSF10C, TNFRSF11A, TNFRSF11B, TNFRSF13C, TNFRSF14, TNFRSF19, TNFRSF1A, TNFSF10, TNFSF12, TNFSF13, TNFSF13B, TNFSF14, TNFSF8, TNN, TNNI3, TNPO1, TNR, TNXB, TOP2B, TOR1AIP1, TP53I3, TP53INP1, TPK1, TPMT, TPSAB1, TPSD1, TREH, TREML2, TRIM21, TRIM24, TRIM58, TSC22D1, TXK, TXNDC15, TYMP, TYRO3, TYRP1, UBE2L6, UGDH, ULBP2, UMOD, UNC79, UROD, UROS, USP8, VAMP8, VASN, VCAN, VEGFA, VEGFB, VIT, VMO1, VNN1, VNN2, VPS37A, VPS53, VSIG10, VSIG10L, VSIR, VSNL1, VSTM1, VTI1A, VWA5A, VWC2, VWC2L, VWF, WASF1, WDR46, WFIKKN2, WIF1, XCL1, YAP1, YES1, YJU2, YOD1, ZBP1, ZCCHC8, ZFYVE19, ZNRF4, ZP3, ZPR1

Column: 41467_2023_43485_MOESM4_ESM.xlsx-ST5-assay
Caption: version of Olink’s Explore I and II panels, which includes 2949 proteins (Supplementary Data **1**)  Supplementary Data 1-6
Genes (1073): AAMDC, ABO, ACADSB, ACE, ACHE, ACOX1, ACP1, ACP5, ACP6, ACVRL1, ACYP1, ADA, ADA2, ADAM15, ADAM22, ADAM23, ADAMTS13, ADAMTS8, ADAMTSL5, ADD1, ADGRB3, ADGRD1, ADGRE2, ADIPOQ, ADM, AFAP1, AFP, AGBL2, AGRN, AGT, AGXT, AHNAK, AHNAK2, AHSG, AK1, AKR1B1, AKR7L, ALDH5A1, AMFR, AMIGO1, AMN, AMY2A, AMY2B, ANG, ANGPTL1, ANGPTL3, ANGPTL7, ANK2, ANKRA2, ANPEP, ANXA11, ANXA2, AOC3, APCS, APLP1, APOBR, APOD, APOE, APOF, APOH, APOM, ARB2A, ARG1, ARHGEF12, ARHGEF5, ARSA, ART3, ART5, ASAH1, ASAH2, ASGR1, ASGR2, ASPN, ASRGL1, ASS1, ATP1B2, ATP1B3, ATP5IF1, ATRAID, ATRN, ATXN10, ATXN2, ATXN3, AXL, AZU1, B3GNT7, B4GAT1, BAG6, BCAT1, BCHE, BCR, BIN2, BLMH, BLNK, BMP6, BNIP2, BNIP3L, BPIFB2, BRSK2, BST1, BST2, BTD, BTN2A1, BTN3A2, C19orf12, C1QA, C1QL2, C1QTNF1, C1QTNF9, C1R, C1RL, C1S, C1orf56, C2, C5, C7, C8B, C9orf40, CA12, CA13, CA14, CA4, CA5A, CA6, CA9, CACNA1H, CADPS, CALCA, CALCB, CAMLG, CAMSAP1, CAPG, CASQ2, CBLN4, CBX2, CCL15, CCL18, CCL2, CCL23, CCL24, CCL25, CCL27, CCL28, CCL4, CCL5, CCL8, CCN2, CCN3, CCN4, CCN5, CCS, CD101, CD109, CD14, CD160, CD164L2, CD177, CD2, CD200, CD200R1, CD226, CD244, CD27, CD274, CD276, CD2AP, CD300C, CD300E, CD300LF, CD300LG, CD33, CD36, CD38, CD4, CD40, CD48, CD55, CD59, CD5L, CD6, CD63, CD7, CD70, CD80, CD8A, CDA, CDC27, CDCP1, CDH1, CDH15, CDH23, CDH6, CDHR2, CDHR5, CDK5RAP3, CDKN1A, CDNF, CDSN, CEACAM16, CEACAM21, CEBPA, CELA3A, CELSR2, CEMIP2, CEND1, CEP112, CEP20, CES1, CES2, CFB, CFC1, CFH, CFHR2, CFHR4, CFHR5, CFI, CGREF1, CHGB, CHI3L1, CHIT1, CHL1, CHLSN, CHP1, CHRM1, CIAPIN1, CILP, CIRBP, CLEC10A, CLEC11A, CLEC12A, CLEC1A, CLEC1B, CLEC4A, CLEC4C, CLEC4D, CLEC4G, CLEC5A, CLEC6A, CLEC7A, CLGN, CLMP, CLPS, CLSTN1, CLSTN2, CLSTN3, CLUL1, CMC1, CMIP, CNDP1, CNGB3, CNST, CNTN1, CNTN2, CNTN3, CNTN4, CNTN5, CNTNAP2, COCH, COL18A1, COL28A1, COL2A1, COL4A1, COL6A3, COMMD9, COMT, CPA2, CPA4, CPB2, CPM, CPPED1, CPQ, CPVL, CPXM1, CR1, CRACR2A, CRELD1, CRELD2, CRHBP, CRIM1, CRIPTO, CRISP2, CRISP3, CRLF1, CRNN, CRTAC1, CRTAP, CRX, CRYGD, CRYM, CRYZL1, CSF1R, CSF2RB, CSNK1D, CST1, CST3, CST5, CST7, CSTB, CTBS, CTHRC1, CTRB1, CTRC, CTSB, CTSC, CTSE, CTSH, CTSZ, CUZD1, CX3CL1, CXCL1, CXCL5, CXCL6, CYB5R2, CYTH3, CYTL1, DAPK2, DAPP1, DBH, DCLRE1C, DCXR, DDAH1, DDC, DDR1, DENR, DGCR6, DHODH, DKK3, DKKL1, DLG4, DLK1, DLL1, DNAJC21, DNPH1, DOCK9, DPEP1, DPP10, DPP6, DPT, DRAXIN, DRC8, DSC2, DSCAM, DSG4, DTD1, DTX3, DXO, DYNC1H1, ECM1, EDAR, EDDM3B, EDF1, EDN1, EDNRB, EFEMP1, EFHD1, EFNA1, EGFLAM, EGFR, EGLN1, EIF2AK3, EIF4B, EIF4G3, EIF5A, ENDOU, ENG, ENPP2, ENPP5, ENPP7, ENTPD5, ENTPD6, ENTR1, EPHA10, EPHB6, EPPK1, ERBB2, ERMAP, ESAM, ESPL1, ESYT2, EVI2B, EVI5, EXOSC10, F10, F11, F12, F13B, F2, F7, FAM171B, FAM20A, FAM3B, FAP, FAS, FBLN2, FBN2, FCAMR, FCAR, FCER2, FCGR2A, FCGR2B, FCGR3B, FCN1, FCN2, FCRL1, FCRL2, FCRL3, FCRL5, FCRL6, FCRLB, FDX1, FEN1, FES, FGF2, FGF23, FGF6, FGF9, FGFBP2, FGFBP3, FGFR4, FGL1, FHIT, FIS1, FKBP14, FKBP5, FKBP7, FLRT2, FN1, FNDC1, FOLR3, FRMD4B, FRZB, FSHB, FUCA1, FUT8, FXN, GALNT10, GALNT2, GALNT3, GAS6, GASK1A, GBA1, GBP4, GC, GCHFR, GCNT1, GDF15, GDNF, GFRA1, GFRA2, GFRAL, GGACT, GGH, GHR, GID8, GIGYF2, GIMAP7, GIPC3, GLB1, GLIPR1, GLO1, GLRX, GM2A, GMPR, GMPR2, GNLY, GNPDA2, GP1BA, GP5, GP6, GPC1, GPC5, GPHA2, GPI, GPIHBP1, GPNMB, GPR37, GPRC5C, GRIK2, GRIN2B, GSTP1, GSTT2B, GUCA2A, GZMH, HAVCR1, HBQ1, HBZ, HDDC2, HDGF, HEPACAM2, HGFAC, HIF1A, HLA-A, HLA-DRA, HLA-E, HMCN2, HNMT, HNRNPUL1, HPGDS, HRAS, HRG, HS3ST3B1, HSBP1, HSD17B14, HSDL2, HSPB1, HSPG2, HTR1A, ICAM1, ICAM3, ICAM5, ICOSLG, IDUA, IFI30, IFNAR1, IFNGR1, IFNGR2, IGDCC3, IGDCC4, IGF1R, IGF2BP3, IGF2R, IGFBP3, IGFBP7, IGFBPL1, IGHMBP2, IGSF3, IL10, IL10RB, IL11, IL12B, IL12RB1, IL15RA, IL16, IL17D, IL17RA, IL17RB, IL18, IL18R1, IL1A, IL1R1, IL1R2, IL1RAP, IL24, IL2RA, IL31RA, IL33R, IL34, IL36R, IL4R, IL6, IL6R, IL6ST, IL7R, IMPACT, INHBB, INHBC, INPP5D, INSL5, ISLR2, ITGA2, ITGAV, ITGB1, ITGB5, ITGB6, ITGB7, ITGBL1, ITIH1, ITIH3, ITPA, IZUMO1, KAZN, KDR, KHK, KIAA0319, KIR2DL3, KIR2DS4, KIR3DL1, KLB, KLK1, KLK10, KLK11, KLK12, KLK13, KLK14, KLK15, KLK4, KLK6, KLK8, KLKB1, KLRB1, KLRC1, KLRD1, KLRK1, KNG1, KRT14, KRT18, KRT8, KYNU, LACRT, LAIR1, LAMA4, LAMB1, LAMP1, LARP1, LAYN, LBR, LCN15, LCP1, LECT2, LEFTY2, LELP1, LEO1, LEP, LEPR, LGALS1, LGALS3, LGALS3BP, LGALS8, LGALS9, LGMN, LHPP, LILRA2, LILRA3, LILRA6, LILRB1, LILRB2, LILRB4, LILRB5, LIPF, LMNB2, LMOD1, LONP1, LPA, LRG1, LRIG1, LRP1, LRP11, LRRC37A2, LRRFIP1, LRRN1, LRTM2, LTA, LTBP3, LXN, LY6D, LY75, LY9, LYPD3, LYPD8, LZTFL1, MAD1L1, MAG, MAMDC2, MAN2B2, MANEAL, MANSC4, MAP4K5, MATN2, MATN3, MAVS, MBL2, MCEMP1, MCFD2, MDGA1, MEGF10, MEGF9, MELTF, MEP1B, MERTK, MFAP3, MFAP4, MFAP5, MFGE8, MGMT, MIA, MILR1, MLN, MMP1, MMP10, MMP12, MMP15, MMP3, MMP7, MMP8, MOCS2, MOG, MORF4L1, MPO, MRC1, MRI1, MSLN, MSMB, MSR1, MSRA, MST1, MTHFD2, MYBPC2, MYH4, MYOC, NAAA, NAGK, NAGPA, NAP1L4, NAPRT, NCAM2, NCF2, NCR1, NCR3LG1, NDUFA5, NECTIN2, NELL1, NFASC, NFATC3, NFKB1, NFKBIE, NFU1, NHERF1, NID2, NMI, NOP56, NOS2, NPL, NPR1, NPTX1, NPTX2, NPTXR, NPY, NRCAM, NRP1, NRP2, NT5C, NT5C1A, NT5E, NTF4, NTRK2, NTRK3, NUCB2, NUDT16, NUDT2, NUP50, OBP2B, OGFR, OGN, OLFM4, OPLAH, OSCAR, OSMR, PADI4, PAFAH2, PAIP2B, PALLD, PALM, PAM, PAMR1, PARK7, PAXX, PBLD, PCBP2, PCDH12, PCDH9, PCDHB15, PCSK7, PDCD1LG2, PDCD5, PDCD6, PDE5A, PDGFRB, PDP1, PDZD2, PEAR1, PECR, PEPD, PER3, PFKFB2, PGD, PGLYRP2, PGLYRP4, PI16, PIK3IP1, PILRA, PILRB, PKD1, PLA2G2A, PLCB2, PLEKHO1, PLG, PLIN3, PLTP, PLXDC1, PLXNB2, PM20D1, PMM2, PNPT1, POLR2A, PON1, PON2, PON3, POSTN, PPCDC, PPIF, PPM1F, PPP3R1, PRAP1, PRDX2, PRDX6, PRELP, PRG2, PROCR, PROK1, PRRT3, PRSS53, PRTG, PRTN3, PRUNE2, PSAP, PSAPL1, PSCA, PSME1, PTGDS, PTGR1, PTN, PTPN1, PTPN6, PTPRB, PTPRF, PTPRH, PTPRS, PTPRZ1, PVR, PXN, PYDC1, PZP, QDPR, QPCT, QSOX1, RAB10, RABGAP1L, RAC3, RARRES1, RBFOX3, RBP5, RBP7, RCC1, REG1A, REG1B, REG3G, RELT, REPS1, RET, RETN, RGL2, RGMA, RGS10, RIPK4, RNASE10, RNASE3, RNASE4, RNASE6, RNASET2, RNF31, RNF43, ROR1, RRAS, RTN4R, RWDD1, S100A11, S100A13, S100A16, S100A4, SAA4, SAG, SAMD9L, SAT2, SBSN, SCARA5, SCARB2, SCARF1, SCG3, SCGB2A2, SCLY, SCN4B, SCPEP1, SDK2, SELL, SEMA4D, SEPTIN7, SERPINA1, SERPINA11, SERPINA12, SERPINA3, SERPINA4, SERPINA6, SERPINA9, SERPINB6, SERPINE2, SERPINF1, SERPINH1, SETMAR, SFTPA2, SFTPD, SGSH, SH3GL3, SHMT1, SIGLEC1, SIGLEC10, SIGLEC5, SIGLEC6, SIGLEC7, SIGLEC8, SIGLEC9, SIRPA, SIRPB1, SLAMF7, SLC12A2, SLURP1, SMAD3, SMOC1, SMOC2, SMPD1, SMPDL3A, SNAP29, SNCG, SNX15, SNX18, SORCS2, SPAG1, SPARC, SPARCL1, SPESP1, SPINK1, SPINK2, SPINK4, SPINK5, SPINK6, SPINK8, SPINT2, SPINT3, SPOCK1, SPON1, SPON2, SPRING1, SPRR3, SPRY2, SPTLC1, SRC, SSC4D, ST3GAL1, STAB2, STK24, STOML2, STX7, SUSD1, SUSD2, SUSD4, SUSD5, TADA3, TAFA5, TARBP2, TARS1, TBC1D17, TBCA, TCL1B, TCN2, TCP11, TCTN3, TEK, TF, TFAP2A, TFPI, TFRC, TGFB1, TGFBI, TGFBR2, TGM2, TGOLN2, THBS2, THOP1, THRAP3, THTPA, THY1, TIGAR, TIMP3, TIMP4, TK1, TLR1, TLR3, TMPRSS5, TMSB10, TNC, TNF, TNFRSF10A, TNFRSF10B, TNFRSF10C, TNFRSF11A, TNFRSF11B, TNFRSF13C, TNFRSF14, TNFRSF19, TNFRSF1A, TNFSF10, TNFSF12, TNFSF13, TNFSF13B, TNFSF14, TNFSF8, TNN, TNNI3, TNPO1, TNR, TNXB, TOP2B, TOR1AIP1, TP53I3, TP53INP1, TPK1, TPMT, TPSAB1, TPSD1, TREH, TREML2, TRIM21, TRIM24, TRIM58, TSC22D1, TXK, TXNDC15, TYMP, TYRO3, TYRP1, UBE2L6, UGDH, ULBP2, UMOD, UNC79, UROD, UROS, USP8, VAMP8, VASN, VCAN, VEGFA, VEGFB, VIT, VMO1, VNN1, VNN2, VPS37A, VPS53, VSIG10, VSIG10L, VSIR, VSNL1, VSTM1, VTI1A, VWA5A, VWC2, VWC2L, VWF, WASF1, WDR46, WFIKKN2, WIF1, XCL1, YAP1, YES1, YJU2, YOD1, ZBP1, ZCCHC8, ZFYVE19, ZNRF4, ZP3, ZPR1
